Paper: PMC6836159
Source: Rummagene, which extracts columns of genes from supplementary tables. Genes are given as human symbols even where the study used another organism, and not in the table's order.

Column: nutrients-11-02262.nxml--Name
Caption: of expression was analyzed using nSolver software. Information on target genes is shown in **Table 3**  NanoString Target Sequences in white adipose tissue (WAT)ABCA1ATGLAdiponectinCD36CEBP-αCPT1-bDGATFABP4FASNGLUT4HSLLPLLeptinPDHPPAR-αPPAR-γPerilipinSCD1SREBP-1cβ-actin
Genes (11): PNPLA2 SCD LPL FABP4 PDP1 SLC2A4 DGAT1 CD36 ABCA1 FASN LIPE
